Paper: PMC12667536
Source: Rummagene, which extracts columns of genes from supplementary tables. Genes are given as human symbols even where the study used another organism, and not in the table's order.

Column: ADVS-12-e11726-s001.docx-0-Gene
Genes (7): GFAP, JUN, L1CAM, NCAM1, PCNA, SOX10, SOX9
